Source: Rummagene, which extracts columns of genes from supplementary tables. Genes are given as human symbols even where the study used another organism, and not in the table's order.

Genes (5): SLC5A2, SLC2A2, UCP1, SLC5A1, SLC2A4
Column: mmc1.docx-0-Genes

Paper: PMC12869222
